Paper: PMC12592142
Source: Rummagene, which extracts columns of genes from supplementary tables. Genes are given as human symbols even where the study used another organism, and not in the table's order.

Column: Table1.xlsx-Table_S1_IRGs-Gene_Symbol
Genes (123): LCK, MLH1, POLE, BIRC5, CD8A, TNFRSF9, IL4, MET, PTPN6, HLA-DRB1, MAGEA3, EGFR, RNASE3, MLANA, CA9, CSF2, IL2RB, CSF3, BRCA2, CD86, IL3, PBRM1, PTPN11, TLR4, IL18, CXCR4, DCT, CXCL8, STING1, PIK3CA, CD40LG, JUN, FLT3, NFKB1, CCR4, IFNA1, IL21, CRP, CD47, VTCN1, TPBG, IL17A, KLK3, B2M, ICAM1, CD69, CTLA4, IL4R, STK11, PMS2, ACP3, GZMB, LAG3, IL7, IFNA2, TLR9, CTAG1B, IL6, HAVCR2, TRA, BRAF, MUC1, VEGFA, IL1B, MSLN, SSX2, TGFB1, IL10, HLA-B, SAGE1, TYR, TNFSF10, EPCAM, MAGEA4, CD28, PMEL, CD19, PDCD1, CCL5, TIGIT, AKT1, TUG1, KRAS, STAT3, PDCD1LG2, ZAP70, IL2, TP53, FCGR2A, TNFSF9, HLA-A, IFNG, IDO1, CXCR3, MS4A1, CD40, FCGR3A, PRAME, IL1A, ERBB2, IL15, IL13, WT1, CD274, PTEN, P2RY1, IL2RA, IL5, FOLH1, MRPL28, ITGB2, KLRK1, MAGEA1, TRB, FOXP3, CD226, CD70, HLA-G, CD80, TNF, CCL11, SART3, CCR5

Column: Table1.xlsx-Table_S2_ICG_genes-Gene
Genes (44): CD244, TNFSF9, CD28, LGALS9, TNFRSF18, HAVCR2, CD70, TIGIT, CTLA4, BTLA, IDO2, TNFSF4, ICOSLG, TNFRSF25, LAIR1, IDO1, ICOS, TNFRSF8, CD276, TNFSF14, CD40LG, CD40, KIR3DL1, VTCN1, TNFRSF9, CD274, TMIGD2, TNFSF15, NRP1, PDCD1, CD160, CD200, TNFRSF4, CD86, CD80, CD27, ADORA2A, CD48, LAG3, CD44, HHLA2, TNFSF18, TNFRSF14, CD200R1

Column: Table1.xlsx-Table_S3_DEGs-x
Genes (1790): RAD54L, RRM1, CYP3A5, SAT1, MPV17, NPM3, TMT1A, TEK, TGIF2, RNASE4, HOXA5, ASPH, TYMS, CDK9, ABCA8, GMPS, PHGDH, LOX, DYNC1I1, SPARC, SMC4, SURF1, GABRE, RPLP0, CCT3, PRKAR2B, CDH13, TMEM115, CENPA, DDOST, PTPRB, CFP, CD14, GCGR, VRK1, P2RX4, GPC5, NFIC, SH3BGRL, LASP1, PDLIM5, SEC61G, COMMD4, CCT4, LAMA2, CEP170, CDC6, RGN, VSIG4, S100A11, SH2B3, NMB, GHR, IL13RA2, COX6C, DDR2, MAP7, CUL7, SLC39A7, CYP7A1, VBP1, CEACAM1, SRP19, POLR2G, WWOX, GLUL, ARID3A, EDNRB, S100A12, NCBP2, ZNF165, CCT5, ECM2, SNRPG, HLTF, RFC2, FMO4, RABIF, MMP11, DNMBP, SRP9, NRG1, SERPINA3, KDELR3, NTF3, GGH, MT2A, ZNF142, RASGRP3, SLC7A8, EPHX2, SEC23B, NUCB1, MYCBP, MRPS12, HIBCH, GAB2, WFDC1, AHSG, BUB1B, CETN2, PSMD11, SMARCA2, PEX11A, TAX1BP3, GMFG, BCKDK, NEDD8, C1S, NEB, LBP, GBP2, CCL19, SHC1, FGG, CLINT1, PIK3CD, MCAM, SRD5A1, DHX9, SULT1A1, PIAS3, LRP1, GJA1, NAT9, HPN, CCT7, GPI, MTMR2, SDC1, TATDN2, FLRT2, MXRA5, SYNE2, DRAP1, PPARG, CENPE, ALDH6A1, BIN2, LY96, C7, ANGPTL4, RBM3, CD1D, HRAS, PER2, TCOF1, MATR3, PEPD, ITGB3BP, NUDT2, FOXK2, BMP4, PGM1, LCP2, HSPA1B, COMT, RUVBL1, FABP4, F9, COX7A2, COMMD3, SLC27A2, NUCB2, SRI, LAMA3, MAP2K3, GRN, CD48, PDIA6, OGG1, TF, PPP1R11, NOX4, YWHAH, RPL29, PPP2R2A, BID, NCAPD2, CDC25A, SPG7, CFI, ANPEP, ARAF, LOXL2, CDH11, FCGR2A, ACOX1, F7, TAF6, XRCC4, NIPSNAP1, RNF2, PCK1, SREBF2, FCN2, ACADS, RCN2, SERPINA6, CDK2AP1, ATOX1, SERPINF2, SLC25A6, SERPINH1, IGSF3, PSME3, BAK1, KRT20, PLA2G5, NETO2, ABCB4, RPP38, GZMK, LIMK2, AOC3, CDC25B, FCGR2B, SETDB1, NUAK1, CHN2, SKAP1, SULF1, HSF2, ACADSB, BLM, TOMM20, MTHFD1, RDH5, CLK2, ZBED1, TTR, MKI67, FUCA1, TACC2, MYH10, PC, SART3, SKAP2, TACSTD2, GMFB, ART4, SLC37A4, DBN1, LIFR, BRCA2, LTBP1, SQLE, BLNK, CHAD, AGTR1, PPM1E, HCLS1, GIMAP4, EVI2B, HDAC5, CD34, SUB1, DYRK2, ASL, MARCO, C21orf91, TTC1, DBT, AGPAT2, FOS, ZC3H3, MAGEB2, PTGIR, SRM, CCL2, WFS1, TP53BP1, POLD3, DBF4, STC2, MDK, CKB, MCM5, SNRPB2, QPCT, PECAM1, TNFSF4, CPSF6, DAPK1, MXI1, IVD, AKR1C1, HDAC1, KATNB1, MYO1B, PCCA, SLC7A1, CFD, ESM1, ITPR2, ARPC1A, BMI1, DDX10, ATF5, ST6GAL1, IL1RAP, SLC4A2, NPC2, GAPDH, CCNB1, FCGRT, RFC1, CREBL2, CENPF, COL21A1, CPB2, NR3C2, HAL, FXN, SERPINI1, TARBP1, ENOSF1, FEN1, CYP1A2, ADH1A, TRPC1, RBCK1, LAGE3, JARID2, ABHD2, SPON2, LSM7, PLCB2, GPD1, CXCL12, NPR1, CEP350, VPS45, CLEC4M, GSPT2, GADD45A, LIG4, TYROBP, CSNK1D, COX6A2, P4HA2, BCAM, INPP1, GPAA1, PALLD, ETFDH, PPIC, PTK2, NFKBIA, CALCRL, PSAT1, COL4A2, SMPDL3A, FLT3, CCNA2, PFDN5, RFX5, ZFP36L1, TOP2A, BASP1, ALDH1L1, LIG1, HPS5, CSTA, MCM4, KIF2A, TKT, CD5L, C4BPA, CDH1, RBMS3, GSTA1, OXT, CDKN2A, MT1F, SOCS2, MMP1, PPP1R1A, PDGFC, SYNGR2, PLP2, ACADL, MYL6B, SFN, MCM6, MTR, PTPRC, ACAT1, TSPYL5, AKR1B10, UGT2B15, E2F5, PSPH, VIL1, F2, STAM, HMMR, ATP1B3, ZBTB20, KIF13B, HPGD, MMP9, ITGAV, SERPINA5, MCM3, G6PD, SPAG5, BARD1, KLF4, RPA2, SETBP1, CAT, ACD, CD200, PSMA6, GM2A, CD63, PSMC3IP, CKAP4, YWHAZ, GNAL, SHMT2, PROC, TAF10, MELK, BYSL, PEX11B, CFLAR, SLC26A3, SSR1, HMGB2, ACADVL, NSMAF, LILRB2, HYAL1, SLC31A1, POMZP3, SORBS2, CALM1, RUSC1, MTHFS, FPGS, PTGIS, ENO3, TFRC, SLC25A14, SDC3, IL4R, DAD1, XK, SRPK1, UBAP2L, SPOCK1, LGALS3, RRN3, ALG3, PDZK1IP1, COL15A1, PWP1, TPD52L2, RPS19, RBBP7, RAD21, ANKRD46, FMO2, ANXA2, GCH1, CANX, USP1, TRIM27, ADCY1, SLC12A1, PRKDC, AOX1, FOLH1, SEC24D, PITPNA, FBLN5, SMAD2, SLC22A1, PAGE4, DNASE1L3, RRP9, GBE1, MTUS1, POLD1, MYOM2, ENTPD6, CYP27A1, MAFB, MARCKS, NAT2, RBP4, PSMD2, VPS72, SEC24B, CSRP1, NFIL3, BAMBI, SNRPD1, IRAK1, FYN, RALA, GLRX, MAT1A, EHHADH, IL7R, NR4A1, STX3, TXNIP, HPX, LST1, HOXC6, SNCAIP, PON2, ETHE1, CLDN4, GDI1, KIAA0040, ABCD3, MCM7, EYA2, PEBP1, AKAP13, LSR, ZNF787, IER2, MCL1, ID2, SMARCE1, PHF21A, VWF, SCARB2, ECE1, SMAD6, RPL17, BIK, UBL3, RAB13, CAP2, SLC25A13, AQP7, SHBG, BUB3, HBB, ANXA11, SLC31A2, SSR2, HMGB3, UBE2M, SND1, MMP12, EPB41L4B, ALAD, EGFR, SMAD7, COBLL1, FHIT, IGF2BP3, PTP4A3, EIF2B2, ISG20L2, MLLT11, APP, RXRA, ITGA5, MAGEA12, KHDRBS3, BAIAP2, TOMM34, TNFRSF1B, SUZ12, RAE1, IDI1, CUL4B, BCR, PTPN3, HPS4, FILIP1L, CPE, LSM4, SCARF1, CRK, SLCO2A1, ATIC, ZNF274, GRB14, CEL, NR4A2, GLS, PER1, ANGPT1, RPS16, ZFP36, ADIPOR2, RGS2, PHACTR4, TESK2, PLOD3, LDLR, NEU1, PDIA5, GINS1, COLEC11, GAS2L1, CYB5R1, PRC1, HERC3, DYNLL1, BPGM, RAN, HLF, DHODH, CXCR4, ADRA1A, F13B, ALDH5A1, CCL25, RPS21, TPD52, BTG3, RARRES1, CYP4A11, SFRP1, TPR, LDB2, MSH6, RNASEH2A, RBBP4, RCBTB2, NGFR, HMGN1, MGLL, ENPEP, OAS1, CTSO, CD58, RFC5, FGL1, RFC4, ZYX, TAF5, KCNN2, RBBP5, PDK4, B3GALNT1, LMNB2, MSX1, MBL2, PRMT5, PFDN4, APOBEC3B, HSPE1, POLR1C, GALNS, EIF4G3, GTF3C2, PIK3R3, WAS, PRKCI, EPAS1, AFF1, ZNF239, ITGB2, MCCC2, IGF2BP2, TRAF2, FANCC, PTMS, F13A1, DTNA, GNE, SNRPC, ILF2, EI24, SNRPA, FGF13, TUBG1, ECM1, AKR1C3, AMOTL2, CX3CR1, TNFSF10, CDA, ATP6V0B, CALU, PDXK, ADK, SLC6A12, MACF1, FKBP1A, GADD45B, PRCP, SERPINC1, MT1E, COLEC12, PEMT, COX6A1, TSN, FAP, BMP5, TJP2, TUBB3, HGD, POSTN, EPHA2, ITGAE, SLBP, ATP6V1F, ACYP2, CSNK2A1, VGLL4, NUP155, ARHGAP25, ALDH2, SPP1, SLC10A1, LANCL1, FOXM1, SLC2A2, SULT2A1, COX8A, ITPKA, SLC35D1, G0S2, BIRC5, SCGN, GBP1, PGK1, LILRB1, THBS4, PKN1, NRCAM, ZWINT, HGFAC, E2F1, COL2A1, CD46, IGFALS, CTH, SRPX, PFKFB1, PCK2, AFP, HMGCL, LEF1, ARL2, RORA, PIGF, CASC3, MYLK, TPM1, GRHPR, NUP205, CBS, RPP30, MAPRE1, FANCG, AKT1, MT1X, TNNC1, PROX1, PLXND1, RHOC, ADH1B, FLNC, POR, SORBS1, ADAMTS2, ASGR1, LIPC, SFI1, CYP2C19, BSG, LAMC1, CORO2A, F12, SLC6A13, CPOX, CRAT, NDRG2, TERF1, SAMM50, TESC, KYNU, TROAP, GATM, JTB, SLC22A5, PYGB, TST, KCNJ8, MDC1, ID4, KLRK1, CD93, CTBS, WNT2, GAMT, MEIS2, TRIB1, PPP2R1A, TBC1D16, BCAP31, CKS1B, TRAF5, MAPK9, VNN2, TACC3, FOSB, PIK3C2B, PRNP, BRCA1, PGRMC1, GOT2, DPYS, SCP2, PCNA, ASPA, LBR, VNN1, FPR1, EFHD1, TALDO1, RECQL, IRF2, KHK, HERPUD1, FGB, AGL, NUP93, TAGLN2, KNG1, F8, CHAF1A, TFPI2, PPM1G, AFM, KLF10, OLFML3, STIL, NINJ2, SNRPB, PPL, IFI44, ADAM9, ASPN, CD163, RPL8, GCAT, OXCT1, UGP2, SLC1A3, GMDS, SSRP1, TRIM15, SLC10A3, LCN2, CSF1R, PSD4, TUSC2, LPGAT1, GZMH, RBBP6, HK2, ALDH7A1, GATA6, XRCC1, GLMN, TPD52L1, STAB1, SLC6A8, ITGA6, EPHA3, GPM6A, MFAP4, PSIP1, LCAT, MPDZ, BBOX1, DKC1, RPA3, C8A, COL1A2, AKR1D1, IL1RN, ETS2, SPTBN2, PON3, TIMM17B, SMURF2, TRIM22, EMG1, POLA1, CYP17A1, GOLGA3, C1QB, COXFA4, ACSL1, FMO3, SLC26A2, GLDC, MCRS1, COL5A2, AR, SLC7A6, CPN1, AURKA, PARP1, CD69, RIOK3, NDEL1, PAH, RASA4, DSG1, MSH2, PAPSS2, METTL1, LHX2, COL4A5, IFIT2, MVP, NOL7, SPA17, IFI16, STK17A, TK1, F3, PPAT, FEZ1, HRG, CTNND2, WIPF2, GADD45G, TAF1A, RGS5, EHMT2, KIF11, ID1, FLAD1, ENPP1, LRRFIP1, C6, ADAR, PCBD1, TRAM1, SDHD, FDPS, KLF9, ADA, AIF1, CLIC1, MALL, BTN2A2, ASRGL1, REG1A, PSD3, CAV1, UTP18, PRCC, FMO5, NAB2, SNRPA1, HSPA2, LAPTM4B, CLEC3B, NSF, FBL, SCD5, DDR1, GC, CLGN, FAM50A, VAMP5, PRIM1, PACSIN2, SALL1, PES1, MAP4K4, ACAA2, CDC7, DUSP9, COL4A1, CYP19A1, GNAI2, NNMT, MCM2, SQSTM1, EIF5, FAAH, STOM, CDC123, MPZL1, MYO1F, NUP62, IFIT1, ALCAM, EIF2S3, CCR1, RBL2, SPINK1, ADH6, FBXO21, PRPF3, CYC1, MASP1, KCNJ15, STAT3, SGCD, OASL, IGSF1, DLGAP4, REG3A, LAMB3, ESPL1, MYCN, ACYP1, SOX5, CXCL14, RRM2, TGM3, FTH1, SERPINE1, TMOD1, NDUFB3, ZNF143, SYNE1, FDX1, SORD, FAS, SOX9, KMO, MPHOSPH6, CCL20, KLRB1, CDC20, ABCC6, ME1, APOH, NDUFS8, MMP19, ERCC3, NR0B2, SEC13, IL13RA1, ZIC1, TRAF3, OGDHL, GNAZ, MT1H, NPAS2, TNXB, TMPO, STK25, ACLY, GYG1, POLR2J, TNFRSF1A, DPF2, PPP1CC, CSNK2B, STMN1, SATB1, RB1CC1, MID1, SNRPF, PRP4K, IL10RA, ALAS1, PTN, RAB4A, CSTB, KLF6, MYO10, PDZK1, TPM2, IL2RB, EGR1, TP53BP2, PRPSAP1, NPTX2, CCND1, SCAMP3, ADAMTS1, CEBPD, SAC3D1, DAP3, DECR1, HTATIP2, C9, MAD2L1, CTSC, E2F3, CYP2J2, GPSM2, RRS1, DUSP8, PTPN13, ICAM3, FABP1, RBM39, WSB2, SART1, PRPF31, AHSA1, DNM1L, CLTA, MTMR11, SOX4, BCHE, HABP2, FUBP1, ADRB2, DLK1, ILF3, IL1R1, CDH19, C8B, PEX6, MPPED1, AQP3, ACOX2, PPIF, EMILIN1, ATP2A2, HEXB, ECHS1, AQP9, PEX14, SLC28A1, PSMD13, LY6E, GREB1, SGCE, PTS, CPD, PSMB3, ARG1, APCS, BCL7A, CD1C, HMGN4, SSB, PIK3R1, RND3, FASN, EIF2B1, SCAP, AKAP9, RPL9, LGALS4, FARP2, ANP32E, CSRP2, GAS1, CD24, DICER1, KIF23, SLC35B1, PSMD10, VIPR1, KNTC1, CYCS, PTPRG, DMD, PLG, PLAU, AKR1C4, CXCL11, HNMT, NHERF2, ARHGEF6, SDHB, GNB5, PYGL, DCK, C5, HTATSF1, TMEM106C, GABRP, FAH, ACSM3, R3HDM1, GSTZ1, HSD17B10, HAGH, AP2M1, PTGFR, SOCS5, MT1G, PCSK6, RUVBL2, CYP2A6, SHB, PLA2G7, NUTF2, RBM34, SERPINB9, SNRPE, EDEM1, GPX2, ENO1, PPP2CB, CITED2, GLA, CYP2C18, SLC9A6, DUSP6, HMOX1, GNPDA1, F11, LPL, PDK2, TTK, ABCC1, DKK1, CDKN1A, TPX2, SLC16A1, BTBD3, METTL9, GPKOW, POU2F1, RPS3A, HSPBP1, PRKACA, RHOB, CEBPA, PRKCD, NAV3, S100A10, CYB561D2, NFAT5, AZGP1, MCC, BAX, COL18A1, SLC35A3, PRMT1, GOT1, VAMP2, ANXA5, PTK2B, ADSL, NEK2, XDH, CGREF1, ENG, DCXR, QPRT, APEX1, SLC2A5, VTN, RBM8A, HMGA2, ALDH1B1, LIG3, ADAMDEC1, CFTR, ZNF124, MS4A4A, NFKBIE, CCS, EPB42, CTSW, HSD17B6, PLA2G1B, IGFBP3, GPT, TXNDC9, INTS3, CCNE2, MEP1A, ALDH3A1, S100P, SERPINF1, PROZ, PSMC2, NQO1, DUSP1, RPS6, DEK, ARID4A, ABCG1, GSTM1, SNRK, CD33, PLCG2, TOB1, ACTL6A, SLC1A5, PSMD4, FBP1, CKS2, IFT88, BHMT, CLEC10A, SAP30, CELSR2, PARVB, ABAT, RAMP3, PODXL, CTNNA1, MAOA, ADNP, SYNPO, NACA, TRIM28, CCT2, DNMT1, AP3B1, SEMA5A, PXMP2, XPC, HSPA4, CDK4, CDK5, SUOX, ARVCF, CLSTN1, BLMH, TMSB10, KLKB1, FANCA, MRPL33, RPL13A, HGF, RPN2, PSMB4, MAOB, JUNB, TSNAX, THBD, SLC29A2, FOXF1, FGL2, CPS1, PKIA, CCNF, SLC39A14, AMFR, REEP5, ALB, DCTD, ORM1, TAF11, ABLIM3, G6PC1, ITIH3, PZP, STXBP1, PDIA3, BCL3, PROS1, PSMA4, IL1B, LILRA2, CETP, SORT1, SCGB1D2, FAM20B, IGFBP2, CBFA2T3, SNX27, FNDC3A, GNG4, PRELP, SPI1, PTDSS1, PIGC, LMNB1, UBD, RALY, COX7B, ARL4A, CD302, SDCBP, SWAP70, MARCKSL1, AXL, PAFAH1B3, NAGLU, TFCP2, FZD6, EEF1B2, GUCY2C, LMNA, RBMX, MAPT, TSPAN8, HYOU1, COG2, UCHL1, ALDOB, TRIP13, HAX1, TCEAL1, GYS2, SLC39A6, PRF1, ARHGAP19, HSD17B8, SLC33A1, USP14, ALDH9A1, MGST2, NCOA6, IQGAP2, SCUBE2, SLC17A2, CHMP2A, RABGGTB, KIFAP3, ANXA3, TBCB, FHL2, COG5, TMEM47, VAT1, PPIH, PRG4, HES1, ID3, ASS1, FGA, TBCC, TAT, GALNT10, HMBS, MATN3, OPTN, PGC, ALPL, IFI35, TCF3, NCF2, ALDOA, CSTF2, CFHR4, UBE2A, PSMD14, ST3GAL6, TRIP4, TES, AADAC, CYP2C9, PCDH17, CFH, BGLAP, IGFBP1, NR1I3, MLF2, MAF, SYNJ2, GNS, CD36, NPC1, UCHL5, IGF1, SORL1, NFATC3, ASNS, HMGA1, CXCL2, DPYD, TAF9, TUBB2A, SECTM1, CCNE1, NRXN3, CHN1, IRF8, PDGFRA, CRP, PPP4R1, MVK, FETUB, TMED9, EGR3, MAGI1, PON1, MAP2K1, PPP2R5A, BDH1, TPMT, DAXX, GPR171, PPM1F, CDC25C, TOPBP1, TXN, ALDH18A1, PTPRD, VLDLR, CLK3, PPIB, NUDT1, CALD1, ROBO1, DDAH2, SMARCC1, EZH2, ATP1B1, INPP5B, NAT1, CCT8, ATF3, GCDH, ATP6AP1, ECT2, MS4A6A, GABPB2, GK, BIRC3, GPC3, GCLC, RNPEP, CCT6A, DPH2, KRT10, HSPH1, LAMB1, PHLDA1, ASGR2, IQCB1, EEF1A2, PDE2A, CYB5A, OAZ2, CYP3A4, NPY1R, FHL1, SLC17A1, GLUD1, QDPR, NNT, CDYL, JUN, ZNF623, ITIH1, LTBP4, ITGB1BP1, AGXT, SRP14, KRT23, GPSM3, COIL, NFIB, PTGS2, GAL3ST1, TCF21, HSD11B1, STAU2, NRAS, SLCO2B1, PLAC8, NONO, ANK3, HSD17B2, NFE2L3, CNGA1, CRHBP, LRRC14, PKMYT1, CSE1L, HSPA5, PRR5, MED12, STC1, CASP3, ENAH, AOAH, MAGEC1, TTPA, SORBS3, CBX6, NAP1L1, ABCC4, POLR2K, RFC3, MRPS31, SLC29A1, CXCL5, SAA4, GNAO1, SCRN1, GEM, DPT, FMO1, PIR, CP, CTSA, TRMT1, MAGEA1, LPIN2, WNT5A, TANK, TCFL5, TUBB, PHB1, SLC7A11, GSTA4, SMARCA4, TXNRD1, SELE, ACAA1, RAD51, PSMA1, NTS, FGFR4, CCNB2, HSPA1A, HP, LCP1, SLC1A1, TERT, DAO, CCL21, SRD5A2, NCAPH, ATP1B2, MBTPS1, PPT1, KLHL21, TAP1, EFNA1, PPOX, SELP, GCKR, KIF14, STIP1, SLC39A8, PCSK5, RANGAP1, CSNK1E, IMPDH2, TDO2, TAX1BP1, NR4A3, CYP2E1, EGR2, SLC7A7, SDS, PKD2, SF1, BMAL2, HOXD4, ESR1, ACADM, AMBP, IFI44L, SLC38A3, PYCR1, PLK2, DHRS3, DBH, BLVRA, CBX1, CYP4F12, A2M, SHMT1, CD247, SULT1E1, COPS5, PRAME, CA12, CDKN2C, IFITM1, C1R, SLC4A4, SNAP25, GMNN, ST3GAL1, FXYD1, NDUFA1, ZC3H14, CAPG, SERPING1, GULP1, PHF10, IL6ST, TRIM31, COX6B1, CAPNS1, AP3M2, GNL2, MICB, CYP4F3, FOLR2, CTNNA2, SPRY2, NR1H4, NME1, UCK2, PEA15, NR1H3, DPH1, TGFBR3, TAF1C, MYCBP2, EIF4A3, ZNF85, HMGCS2, IGFBP4, CD81, CD53, ATP6V1C1, SLC1A4, MYBL2, CKAP5, PHLDA2, RAB3GAP2, ZNF7, BGN, WASF1, CLN3, BAZ2B, GAD1, ALDH4A1, BLTP2, POP1, SRRM2, STK39, OTC, PKIG, CDKN3, ENPP2, CYP2B6, SEC61A1, TK2, HLA-DPA1, NDRG1, SLA, TIAM1, IGFBP6, PDGFRL, SNRPD2, UBE2L6, HAAO, PTGDR, TIMM17A, ACP2, COL11A1, SLC17A3, GTF2E1, PRODH2, RAB3B, CDO1, PTTG1, TRAM2, EFNB2, ARG2, PCCB, SSBP1, PSME2, SLC16A2, PCDH9, GTSE1, NFYA, PHYH, ITSN1, SH3BP5, REPS2, PDE3B, IL18R1, PCSK1N, FADD, KIF2C, STX10, MGMT, SPP2, THBS1, DEGS1, SEC14L2, IRF7, PTHLH, ANXA6, CA2, GNAI1, CLU, UQCRB, TBXA2R, ANP32A, KCNMA1, HADH, PRSS8, GPD1L, COPS6, PLK1

Column: Table1.xlsx-Table_S4_genemania-genes-Symbol
Genes (21): LYN, PTPN1, MRC1, FGR, LAT, FCGR2B, LGALS3, ELMO2, ITGB2, FCGR3A, FCER1G, HCK, GP6, FCER1A, FCGR2A, ELMO1, CRP, MNDA, CD33, ITGAM, SYK

Column: Table1.xlsx-Table_S5_mRNA-TF-TF
Genes (24): EBF1, KMT2B, BCL11A, TCF12, FLI1, INTS11, SPI1, EP300, LMO2, ETV6, GATA1, TAL1, MNT, TBP, SMARCA4, ERG, SMAD4, HDAC1, NFYB, LDB1, GATA2, ZNF263, MECOM, BHLHE40

Column: Table1.xlsx-Table_S7_mRNA-RBP-RBP
Genes (16): HNRNPA1, HNRNPK, PTBP1, KHDRBS1, LIN28B, IGF2BP3, AQR, U2AF2, RBM22, IGF2BP2, SND1, CSTF2T, PRPF8, IGF2BP1, ILF3, U2AF1

Column: Table1.xlsx-Table_S9_TCGA-GEO-DEGs-x
Genes (252): IL7R, SYNGR3, CCL13, CGA, GREM1, DUSP4, GP2, STAC, ENO2, OLFM4, UCHL1, CASP5, RND2, ALOX5AP, CA9, MOXD1, MMP10, ITGAM, CYP1A2, PFKP, CD86, HK3, KEL, CHRNA1, CILP, PLAC8, CXCL6, COL2A1, CAPN6, TNFRSF17, MT1F, KCNN4, FCGR2A, GULP1, TG, DHRS2, MT1X, MMP1, SLC14A2, POSTN, UGT1A10, GRPR, CYP2E1, LAIR1, MMP2, GREB1, CCR4, MMP3, APLP1, HTR3A, CRABP2, KCNS1, CD27, FCGBP, DCT, CD8A, CXCL3, COMP, CFTR, CHGA, PI3, REG3A, FAP, FA2H, DRD1, FABP6, ITGB6, CSF3R, CTNNA2, SLC30A3, GABRP, GZMK, TERT, BCAT1, CDR2L, DSG1, SEMA3C, FZD9, ALOX5, GABBR2, PAGE4, LIF, PEG3, SLC6A6, SLC1A2, RORB, CXCL5, TNFRSF13B, HCK, CCL25, OSM, G6PC1, CYBB, BCL2A1, ITGA3, AREG, CD80, ITGB2, PNOC, MUC1, CHIT1, CD79A, CD1B, IL2RA, PTPRC, SLC12A1, REN, GFPT2, OAT, CD1A, RUNX2, DNASE1L2, ADCY8, S100A3, SULF1, SLC6A12, ATP1A3, PMAIP1, BMPR1B, DRP2, GPC4, MT1E, NPTX1, CD38, GCNT1, CR1, HLA-DQB2, SPEG, SLC13A3, ALOX15B, TNC, DLK1, SLC35F2, SCD5, HLA-DQA1, PRKG2, MS4A1, RGS4, CYP1A1, GAP43, FCGR2B, CALB2, GLI3, LILRB4, PLEK, CHRND, FPR1, INHA, PLAUR, CTSE, CREB3L1, FZD2, PDPN, SHOX2, CCR7, KRT19, TNFAIP6, CEACAM6, CTH, IL13RA2, TCN1, DOCK2, CYP2C9, GPRC5A, ALDH3A1, IFI30, AFP, FUT3, DMBT1, CXCL1, AQP6, IL11, SYK, COL11A1, KIF1A, COL10A1, TRPV6, TFF1, PCP4, CD53, FCGR1A, ASCL1, RGS1, MMP12, ITPR3, ANXA3, PKIA, FAIM2, CPA1, POU2AF1, CA4, PTPRO, SLC5A1, CYP2A13, ELF4, TFF2, SLC6A11, FOLR1, PLA2G4A, CSF2RB, RXRG, HLF, PGC, BIRC7, CR2, CDH17, NEFL, GLUL, UGT8, TGFA, MT1G, TPBG, VSIG4, AMPD1, TNR, TNNT1, MMP7, MT3, CCL22, PF4V1, F13A1, GLP1R, CHI3L2, ITGB8, DSC3, PROM1, CCR1, PRTN3, BANK1, CHGB, IL10, EFNA5, MITF, KIR2DL4, LAMC2, ADAMDEC1, SRPX2, GPR31, FCAR, MXRA5, ALPI, MST1R, MYH3, GLI2, SLC6A2, MYBPC2, CYP3A4, RBP1, KRT7, HPD, MNDA, CAMK2A
